Source: Rummagene, which extracts columns of genes from supplementary tables. Genes are given as human symbols even where the study used another organism, and not in the table's order.

Genes (16): ATP6V0A1, DAO, DUOX2, GAPDH, GLUD2, H6PD, IDH1, IDH2, ME1, ME3, MTHFD2, NNT, NOX4, PGD, SLC25A6, UCP3
Column: 40104_2025_Article_1163.nxml-Table_1-Gene

Paper: PMC11849324
